Paper: PMC12578407
Source: Rummagene, which extracts columns of genes from supplementary tables. Genes are given as human symbols even where the study used another organism, and not in the table's order.

Column: jci-135-169395-s246.pdf-22-Unnamed_0
Genes (38): ABLIM1 ACSM3 ADRA2B ALDH9A1 ATP5F1B BAG6 COL6A3 COX8A EGF EPHA4 FMO1 FSHB GPX2 HINT1 HNRNPA2B1 IMPA1 ITGA9 LPAR2 MMP7 NCAPH NDUFA2 NOS2 NTS PFKFB1 PKLR PPP1R1A PRKG2 PSMB3 PTPN2 RBM34 RLF RPS6KA5 SERPINB2 SH3GL2 SP100 TMEM97 TRIO TTR

Column: jci-135-169395-s249.xlsx-Fig_1H-J-Gene_name
Genes (32): ABLIM1 ACSM3 ADRA2B ALDH9A1 COL6A3 EGF EPHA4 FMO1 FSHB GPX2 IMPA1 ITGA9 LPAR2 MMP7 NCAPH NOS2 NTS PFKFB1 PKLR PPP1R1A PRKG2 PSMB3 PTPN2 RBM34 RLF RPS6KA5 SERPINB2 SH3GL2 SP100 TMEM97 TRIO TTR
